Gene lists read by software from the paper's tables and supplementary files (Rummagene). Names were converted to human gene symbols, whatever the organism studied; row order is not kept.

Genes (7): MAEL, ICAM1, ANPEP, LGR5, CD24, CD44, PROM1
Column: 41416_2020_Article_823.nxml--CSC_markers
Caption: cancer stemness in HCC, as well as discussing some representative potential new markers (Table **1**)  Summary of HCC cancer stemness markers that have been validated by tumorigenicity assaysWell-established markersCD13CD24CD44CD133EpCAMPotential new markersICAM-1LGR5MAELCripto-1

Paper: PMC7217836
